Paper: PMC6366341
Source: Rummagene, which extracts columns of genes from supplementary tables. Genes are given as human symbols even where the study used another organism, and not in the table's order.

Column: v1.xml-Table_2-Gene_33_genes
Genes (32): MIPEP IFIT3 PLCE1 BRCA2 SLC12A7 LAMA1 ADAMTS18 BDNF LTB DBH CEP55 DRD5 ZCWPW2 MTMR3 RTEL1 DPPA2 DAAM2 CFAP263 RAD52 ZNF93 P3H2 CLEC3A SNTG1 ITPRIP CFAP58 SAPCD1 PTCH1 DZIP3 BRD9 COL4A4 CHEK2 DUSP23

Column: v1.xml-Table_3-Candidate_Variants
Genes (11): PLCE1 MIPEP P3H2 BRCA2 SNTG1 CLEC3A RTEL1 ZNF93 DAAM2 BRD9 LTB

Column: v1.xml-Table_4-Genes_21_genes
Genes (21): DAAM2 CFAP58 ZNF93 SNTG1 CEP55 ITPRIP BDNF RAD52 BRCA2 BRD9 LAMA1 P3H2 ADAMTS18 LTB SLC12A7 IFIT3 DBH DZIP3 RTEL1 DRD5 CHEK2
